Gene lists read by software from the paper's tables and supplementary files (Rummagene). Names were converted to human gene symbols, whatever the organism studied; row order is not kept.

Genes (6): ABCD3, ABO, ACADSB, ASIC3, ACAT2, ASIC2
Column: BMRI2018-7538204.nxml--Gene_symbol; BMRI2018-7538204.nxml--TCGA_data_set
Caption: As can be seen from **Table 13**  The information of screened genes on two data setsABOACAT2ACCN3ACCN1ABCD3ACADSB−

Genes (8): METTL3, REPS1, ANXA7, CHST14, SLC27A3, TUBA1B, PEMT, TTYH3
Column: BMRI2018-7538204.nxml--GEO_data_set
Caption: As can be seen from **Table 13**  The information of screened genes on two data setsABOACAT2ACCN3ACCN1ABCD3ACADSB−

Paper: PMC6136508
